Paper: PMC3789669
Source: Rummagene, which extracts columns of genes from supplementary tables. Genes are given as human symbols even where the study used another organism, and not in the table's order.

Column: pone.0071434.s004.docx-0-Unnamed_0
Caption: none of these genes were significantly associated with BAVM after correction for multiple testing. **Table S3**  BAVM-specific genes with cases having at least two CNVs overlapping each gene identified by both PennCNV and Birdsuite. (DOCX)  Click here for additional data file
Genes (13): ASTN2, ATG5, CARD8, CNTNAP2, CYP2B6, DGCR8, KRT33A, KRT33B, KRT34, PRDM1, ROPN1B, SLC41A3, TANGO2
